Source: Rummagene, which extracts columns of genes from supplementary tables. Genes are given as human symbols even where the study used another organism, and not in the table's order.

Genes (270): ARHGEF25 NECAB2 CTSF NT5E CLN8 ONECUT1 OTOG GFY SDK2 HCK PRRT3 FAM86B2 CD37 CYP4V2 SNX32 SP8 SKIDA1 GABRP TGFB2 SEMA6D ALG10B DNAH1 FAXDC2 CACNA1F H2AC25 SHISA2 P2RX2 ITGB8 EBF4 PDGFRL PADI3 MEIOC HMX2 SYCE2 RHOB TFRC ERICH2 FMO4 TBC1D3L FIBCD1 TBC1D19 CLCNKB ZMAT1 DAZL USHBP1 SHC2 FLRT3 FGFR1 C8orf48 MBNL3 MYH14 F10 IRX1 CES3 SCAI SMIM10L2A CLIC6 CDK5RAP3 PER3 PPP1R3C UNC5D PDE10A GREB1L TMEM130 ZFHX4 PYROXD2 SLC5A12 ACSM3 NKAIN4 AKR1E2 CTNNA2 SPATA31H1 C2CD4C TICAM1 CCDC152 H2AC6 CCT6B POU3F4 TNNI3 MITF TRIM38 HRC SSC4D PAH LGI4 ACADSB PHLDA3 TNFAIP6 TSC22D3 NDRG2 MB DEPP1 PLCL2 PTK2B FOLR1 CYP2B6 GAS6 HS3ST2 MADCAM1 ADGRD1 LHX5 CYP26A1 GSTM5 SPAG4 SCUBE3 SERPINB9 USP3 IGSF1 SLCO1A2 RBPJL ZNF460 ATP1B2 ODAD1 HMCN1 NPHS1 PDGFA IGFBP5 PAMR1 IRX5 ZNF662 TAFA2 CUZD1 KLF11 MN1 CYP4F22 SCARA3 PPP1R17 FNDC5 OAS3 TMPRSS9 LINGO2 COL22A1 BRME1 HSPA12B MAPK10 LYPD5 CACNG8 NAV3 STAG3 LMO3 WNT4 HTR7 PNMA8B DLK1 SMIM24 ACTL8 GRPR COL9A2 CXXC4 KIF18A AKR1C3 GRHL3 GRIK3 KCNIP1 MAN2B2 GSAP PJVK CASQ1 ABCA1 BMP1 TRDN DPEP1 ECEL1 SLC67A1 NIPA1 SLC22A3 DYNC1I1 SULT1C4 SDR42E1 PITPNM3 TTLL6 ATP6V0A4 ENTPD4 APC2 ARSD THSD4 CTCFL REPS2 SNED1 GSDMB ARRDC3 CARNS1 MYH2 ZMYND12 ZNF585B MLXIPL PLPP5 PNCK STK32A KRT7 ATP8B3 ASMT DDX60L PRTG NHLH2 ANK2 SIX3 SORCS2 OPCML LDHD MCPH1 PAPLN ZIC5 NKAPL TMOD1 DDHD2 SERPINE1 MXRA8 ERICH5 FIGNL2 SPTBN5 YPEL4 SLC39A4 CACNA2D2 CARF CALCRL ADGRG1 PLK2 ARL11 APOBEC3B SLIT2 POGLUT2 AGPAT5 ZCCHC12 C3 LMNTD2 GPCPD1 FAM86B1 DNAH3 TLCD2 NEBL ZNF560 IQSEC3 LRPPRC TPK1 KLHL14 SLC5A3 RNASEH2A GDF15 CDKN1A FABP5 DUSP26 HMBOX1 MFNG PABPC4L ERN2 MAF ASPG CCDC177 ERV3-1 KLK7 TM4SF18 WDR97 LOXL2 ANOS1 MAP1LC3C PTPRN2 DPP10 WIF1 AFP NKX1-2 ZNF726 CNTN4 NTF3 PWWP3B IGDCC4 HMCN2 SLC25A27 ZNF441 MEIOB
Column: Supplemental_Table_S1.xlsx-Table_S1-gene_id

Genes (272): PDGFA ALG10B MAN2B2 GABRP C2CD4C FAM86B2 COL9A2 PLPP5 REPS2 SMIM10L2A GRHL3 ZNF585B GPCPD1 ZNF662 FIGNL2 ATP8B3 NKAIN4 SSC4D GSDMB PRTG NT5E ASMT IRX5 OAS3 ADGRG1 LGI4 MBNL3 GRPR TM4SF18 ATP6V0A4 P2RX2 CYP2B6 PPP1R3C TICAM1 TSC22D3 SP8 CNTN4 SKIDA1 HMCN1 CLIC6 MN1 ATP1B2 CCDC152 MFNG TGFB2 DPEP1 ONECUT1 CLCNKB PAH POU3F4 HMCN2 MT-ND1 PAMR1 LHX5 CTCFL TMOD1 MAPK10 IGSF1 CACNA2D2 HMX2 AKR1C3 SDK2 STK32A SHISA2 IGDCC4 F10 DDX60L GRIK3 NAV3 NDRG2 LYPD5 PLK2 NPHS1 PER3 TRIM38 KLK7 CD37 TBC1D19 SNX32 PNMA8B SLC22A3 LRPPRC PTK2B CTNNA2 PDGFRL THSD4 ERN2 CDKN1A ANOS1 PADI3 LDHD IQSEC3 ANK2 ERICH2 ZIC5 MLXIPL STAG3 COL22A1 ZNF726 ZFHX4 AKR1E2 ARRDC3 ZNF460 FGFR1 ZCCHC12 SPATA31H1 C3 PITPNM3 PDE10A ZNF441 CTSF ABCA1 CALCRL WNT4 NTF3 IRX1 NKX1-2 DEPP1 GSTM5 DAZL CYP4V2 TNFAIP6 OTOG SORCS2 EBF4 CYP26A1 MCPH1 DNAH1 ACSM3 AGPAT5 FMO4 KLF11 KIF18A ACADSB KRT7 HRC CCDC177 TMPRSS9 DPP10 ARL11 PWWP3B PNCK ZMAT1 SERPINB9 LOXL2 CYP4F22 H2AC25 YPEL4 PLCL2 SLC5A12 PABPC4L CACNG8 APOBEC3B NIPA1 APC2 MADCAM1 RBPJL KCNIP1 GSAP USHBP1 MT-ND3 SYCE2 MAP1LC3C RHOB PAPLN FABP5 MB FAM86B1 SLC5A3 ENTPD4 HMBOX1 CASQ1 MITF TMEM130 NEBL PRRT3 TPK1 CARNS1 DLK1 GFY PJVK FNDC5 TRDN H2AC6 DYNC1I1 BRME1 SLC25A27 SLC67A1 CXXC4 OPCML MAF TTLL6 CLN8 RNASEH2A ECEL1 IGFBP5 CCT6B SLC39A4 TBC1D3L ZMYND12 TFRC SHC2 ACTL8 LMO3 UNC5D GDF15 SEMA6D ERV3-1 FIBCD1 SLIT2 MEIOB ARHGEF25 DNAH3 AFP SDR42E1 ODAD1 SIX3 WDR97 TAFA2 MEIOC MYH14 ARSD NECAB2 ITGB8 SCUBE3 HS3ST2 GREB1L PHLDA3 CES3 SPTBN5 CARF C8orf48 SERPINE1 FAXDC2 NHLH2 FLRT3 DDHD2 KLHL14 LMNTD2 ZNF560 SNED1 CUZD1 ASPG MYH2 CACNA1F TLCD2 PTPRN2 HTR7 BMP1 GAS6 SCAI SULT1C4 SPAG4 SMIM24 TNNI3 PYROXD2 HCK DUSP26 CDK5RAP3 ERICH5 HSPA12B MXRA8 SCARA3 WIF1 NKAPL PPP1R17 USP3 SLCO1A2 FOLR1 POGLUT2 LINGO2 ADGRD1
Column: Supplemental_Table_S1.xlsx-Table_S1-gene_name

Genes (531): FABP5 IGFBP5 MUC1 PPRC1 GRIK3 COA3 PPM1D LDHD ICAM1 SERPINB1 C2CD3 ICE1 AFP NDUFAF4 ABCA3 SLC38A5 MYBBP1A KRTCAP3 F11R ULK2 ATP6V0B ARHGEF25 CARF KRT7 TIPIN NUS1 ATP13A1 SLC27A4 ERN2 BRSK2 DHX37 LYPD5 U2AF2 MRRF ZNF839 TMEM54 CCM2L TLE3 REPS2 MLX ZNF70 ZNF100 MXRA8 ARIH2 PDE6B HSPA9 PNMA8B TEDC2 DDX25 ANOS1 OLFM2 BLTP2 RASGRP2 CACNA1F SRM WDR82 CALCRL ZKSCAN1 DDX20 AGAP2 IFT140 MXRA7 ONECUT1 CUL9 ADSS1 YTHDF1 SCG5 RPL22L1 PNRC2 TMA7 N4BP2L1 LPAR3 ACTN3 NPHS1 NET1 UNG IMP3 TEAD4 PRRT3 ADAT3 HMGN2 CREB3L4 SLC24A1 PLEKHG4B ZNF516 ATG16L2 DNMBP LYN C1orf115 NDUFS3 CLPTM1L NAV3 TCEA2 DZIP3 RABEPK QNG1 DDX18 WSB2 DNAAF9 STAG3 NEBL CLUH ARHGEF2 PRDX3 SDK2 C1QBP EMC8 CTXN1 SCO1 COL8A2 FEN1 DUT L3MBTL1 SMPD4 DPH2 HCK CES3 ZNF681 DTL GPR173 NME1 ADGRG1 TNXB SMIM10L2A CTPS1 F10 ATP8B3 GSAP GRIN3B TRDN MCM2 DDX21 KIF26A PGP MLXIPL LTBP4 KLF11 PLEKHG5 P2RX2 IFRD2 THADA MGST1 DDX39A HNRNPF WDR45 GTF3A HPN RAB34 RRP36 SSC4D TBC1D4 DDX46 HS6ST2 DNMT1 SNRPB LBR URB2 EIF4E PTGR3 MAT1A CNTRL DYNC1I1 NOP14 VIM HRC ODAD1 COPS3 ACADSB ZMAT1 DDIAS KCTD3 PGAP2 PDE4DIP TLCD2 GCNT1 NGEF TEF PSME4 ABCC8 KATNAL2 ZNF143 GNG12 NAT9 ZNF598 UBE2N HSPA8 SIVA1 TRIM38 DHX33 FBXL20 PNCK ATF4 MRPL11 DNM1 EMX1 ENOPH1 TRIOBP PSMA2 ARSG LTV1 SLC20A1 CAPN15 TUBG2 JAKMIP2 PUSL1 GAS6 PTBP1 DNASE1L1 WIF1 GID8 DCTPP1 C1R OLFML2A ZNF619 STRAP TCP1 SULT1C4 GDAP1 DIAPH1 PTGR1 KDM4D ARL6 DPP9 CPXM2 CTDSPL MEIOC TSLIG3A USP15 CACNA2D2 MTHFD1L SUPV3L1 PSMC2 YPEL4 PLA2G6 SELENOI SMIM24 KLK6 UTP6 RASSF4 MRPL3 PLCG2 PITPNM3 TPP2 PNP CHSY1 MYO15B RNF170 IL11 MYH2 ECEL1 ARHGDIA RRP12 ARMC6 ESYT2 MARS2 NID2 MPC1 ABCE1 CPXM1 POLR2B HECW1 TFDP1 ATP2B4 H2AZ1 MCM7 NIBAN1 DHTKD1 RPS17 SF3B3 MLLT6 SELENBP1 RUSF1 MYBL2 RANBP1 SLC67A1 RAVER1 KIRREL2 IQSEC3 NXPE3 WSB1 PLRG1 TOX3 PSMA3 CRK SYT12 CARNS1 WDR62 IPO5 LGI4 ACSF2 YBX2 PAMR1 PPP1R8 NKAIN4 MTO1 NOP9 BTBD8 MCM6 HES4 UFD1 CBLC CADPS2 USO1 OCRL ATP11A POLRMT FIGNL2 ROBO3 VOPP1 SMIM10L2B PAPLN PRTFDC1 MEIOB SLC20A2 NCAPD3 PSME3 KCNIP1 C1orf174 ATP1A1 PDGFA PUF60 ATP6V0A4 MCUB DPEP1 C1RL ERCC1 MCM3 PRELID1 PLOD1 SUGP2 GAA DDX49 MCF2L KLHL14 NXF1 PHF5A STXBP4 SDK1 GPR153 DHCR24 NCCRP1 MAP4K3 LLPH TTLL6 FMO4 EIF3M TFRC ZBTB10 UXS1 SNX32 GRWD1 MUC4 CCN1 PRDM14 E2F4 PPA1 PLEKHG4 SYCE2 TXNL4A MTHFD1 POLR1B MB FAXDC2 ZNF83 MAPK10 ADI1 HSPH1 MCM4 RBPMS2 CCT6B EME1 NCBP1 GEMIN5 DIMT1 CALCOCO1 DEPP1 KIAA0319L NECAB2 KHDC1 FIBCD1 PRTG PAH CDC6 SHC2 GREB1L FARSB KATNB1 COL1A2 TJP3 AGER CLCC1 EPHB1 SPATA13 IFT57 BZW1 TIMM44 ATP1B2 ARL11 ETS1 ETNPPL TRANK1 OAS3 SLC27A1 ACAD10 PAK1IP1 POLR3G ZFHX2 NAA15 LETM1 ADCY7 UTP4 XRN2 TNFRSF8 CTCFL GPM6B ANKRD33B NOP16 TTC17 CLIP3 DDX60 PDK3 LNX1 DRC4 EBF4 NUP160 CLN6 MAGED1 ACTR3 NID1 TNNI3 CCDC86 ENO3 MN1 SLC25A17 LSG1 SKP2 CRELD1 B3GALT1 SLC22A3 PNPT1 LOXL1 ORC1 CLIP2 GDF11 ACBD4 WWC3 JAZF1 NOL11 ZFTA TNFRSF25 SPAG4 TICAM1 MRPS15 YWHAB RGL3 MAPK6 ABR HEPH HNRNPM KCMF1 SLTM WNT4 CHUK MADCAM1 MRPL32 HEATR1 CCDC102A MFNG HS3ST2 ESPL1 DHX29 EMG1 ZNF518B KLK7 LHX5 ZBTB4 ETF1 DDAH1 MTCL2 BOP1 ASPNAT YJU2 GABRP PADI3 NUP205 BCAS3 GLS PRDX6 FNDC5 MCM10 ZDHHC11 THAP11 IMP4 NR3C1 AHNAK FSTL1 CACNG8 RRS1 SEC61A1 TMEM183A NCAN TM4SF18 TMEM237 CUZD1 MEX3A DHX9 COL22A1 ARSD PPP1CC NUTF2 MLH1 OTOG XPO6 EXOSC9 PCNA TMEM130 BAG1 PRKCG STAT5A CCT2 FKBP9 HSPA12B SLCO1A2 NKX1-2 MCM5 TMEM51 SPG11 UTP20 CDC123 RECQL5 APC2
Column: Supplemental_Table_S4.xlsx-Supplemental_Table_S4-gene_id; Supplemental_Table_S4.xlsx-Supplemental_Table_S4-gene_name

Genes (76): ACADSB DNM1 PITPNM3 DDX60 ROBO3 EME1 DZIP3 LTBP4 DDX25 PADI3 SLCO1A2 MEIOB L3MBTL1 TNNI3 MADCAM1 OCRL LDHD ESYT2 PRKCG GRIK3 MB NEBL P2RX2 ATP2B4 TRIOBP FAXDC2 COL1A2 PLA2G6 GRIN3B PTGR1 GAS6 KCNIP1 ENO3 SULT1C4 ERCC1 TTLL6 AGAP2 OAS3 WNT4 KDM4D DPEP1 SERPINB1 HS6ST2 FMO4 IL11 ASPNAT GAA ERN2 TNFRSF25 HCK ATP11A PLCG2 ACBD4 EPHB1 ZDHHC11 MAPK10 CREB3L4 SLC24A1 SYT12 ABCA3 PDE6B BCAS3 RECQL5 ZBTB4 NECAB2 GABRP DHTKD1 HEPH PDGFA IGFBP5 PNCK ZBTB10 SELENBP1 SLC27A1 DNASE1L1 CACNA1F
Column: Supplemental_Table_S5.xlsx-GOMF_Upregulated_in_both-Genes

Paper: PMC12951946
